Paper: PMC4722686
Source: Rummagene, which extracts columns of genes from supplementary tables. Genes are given as human symbols even where the study used another organism, and not in the table's order.

Column: f1000research-4-7166.nxml--Gene
Caption: found evidence for 14 of the 25 false predictions considered for this study (see **Table S5**)  Validation of false positives in the Organ subontologyDKC1PEX13RPE65BEST1PRPF6SNRNP200ORC1CUL7ACTBMSH2
Genes (10): ORC1, MSH2, PRPF6, SNRNP200, PEX13, BEST1, CUL7, ACTB, DKC1, RPE65
